Paper: PMC6217182
Gene lists read by software from the paper's tables and supplementary files (Rummagene). Names were converted to human gene symbols, whatever the organism studied; row order is not kept.

Column: ott-11-7669.nxml--Gene
Caption: 2−ΔΔCt analysis method.12 Quantitative RT-PCR was performed using specific primers, which are listed in **Table 1**  Primer sequences used for quantitative RT-PCRCHOPATF4GADD34TRIB3GAPDH
Genes (5): TRIB3 GAPDH DDIT3 ATF4 PPP1R15A
